Paper: PMC1783860
Source: Rummagene, which extracts columns of genes from supplementary tables. Genes are given as human symbols even where the study used another organism, and not in the table's order.

Column: 1471-2407-7-12.nxml--gene_name
Caption: To investigate potential genes and pathways involved in an ST-3 response apart from IGF-**1**  Pathways affected by ST-3 over-expression in MDA-MB-231*PRKXDVL3LRP5FZD7JUNPRKYCTBP1PRKACBRPLP0RPL13RPL17RPS19RPL26L1RPS13TNFRSF10APIK3CABCL2MYD88IL13RA1PTPN11IL4RJAK3UBE1UBE2D2ANAPC10FBXW72.4CDC42SHC3
Genes (27): HDAC4, PTTG2, MAP4K1, PKN2, PPM1A, PRKACB, CACNA1C, GADD45B, MAP2K4, YWHAZ, MCM6, PTTG1, KRAS, BUB3, MAP3K2, JUN, MAP4K2, CDKN1B, PRKX, CDK4, CCNB1, CDK6, PDGFRB, NRAS, HSPA5, ZMYND8, CDC42

Column: 1471-2407-7-12.nxml--gene_name_1
Genes (27): TNFRSF10A, RPS19, CDC42, JAK3, IL4R, JUN, MYD88, PRKACB, ANAPC10, RPL17, FBXW7, FZD7, PRKX, RPS13, RPLP0, LRP5, UBE2D2, IL13RA1, PTPN11, CTBP1, UBA1, RPL13, BCL2, SHC3, RPL26L1, PIK3CA, DVL3
